Paper: PMC7612062
Source: Rummagene, which extracts columns of genes from supplementary tables. Genes are given as human symbols even where the study used another organism, and not in the table's order.

Column: EMS133264-supplement-Source_Data_to_Fig_1.xlsx-Fig_1f-Cancer_driver_related_proteins_CDRP_quant_outlier_analysis
Genes (831): GPHN, STK3, RET, CHST11, ARHGEF12, ARHGEF10L, MSN, PPM1D, BRAF, PAX5, ARRDC1, MSH6, BCLAF1, JUN, NCKIPSD, FBXO11, SEPTIN5, ATR, CRB1, ERBB4, DAXX, HIF1A, CTBP1, DDX3X, MAPK1, CASP8, CTNNA2, GPC5, MN1, KIT, ITGAV, DEPTOR, SBDS, RAP1GDS1, SHC1, PTPN13, ANK1, SNX29, PICALM, ETV5, CYLD, FOXO1, CNTRL, FZD7, FLCN, FANCF, PDGFRA, GNA11, BTG1, DDX5, CTNNB1, CARS1, MFNG, BTK, CBLC, RAPGEF1, NFATC2, CHD4, CLP1, TMPRSS2, NSD2, CLIP1, SS18, PABPC1, DTX3, LRIG3, RHEB, TMEM127, WNT7B, MAX, RASAL3, MLLT1, GRB2, COL2A1, CCND2, SOX21, APH1B, XPC, NDRG1, TSC2, OMD, SMAD3, CD74, SIX1, RAF1, ETV6, BLM, LIFR, TRIP11, MYO5A, IRS2, ITCH, SGK1, DTX3L, KDM5A, CALR, NBEA, WNT8A, MYCN, COL1A1, TOP1, LARP4B, ABL1, FAT1, DLL4, RMI2, MXD3, KLF6, NSD1, TCF7L1, DVL2, DCHS1, EIF4A2, FANCE, PRDM16, CDK4, SPRED1, PCM1, CDKN2A, WNT16, WNT5A, LATS2, ZRSR2, ELF3, CDX2, DDX6, RBM10, CREB1, HMGA2, NTRK2, NCSTN, EED, CCDC6, KAT7, RANBP2, FBXW7, PRKAR1A, SMAD4, CXCR4, TAOK3, SFPQ, DAB2IP, DKK2, CNTN1, ARID1B, MET, SUFU, MYB, IGF2BP2, TGFBR2, IRS1, ARHGEF10, TCF7L2, GNAS, MAP3K13, TNFRSF14, TFEB, ZNF384, ACKR3, CLTC, BRCA2, BRD3, RECQL4, MYH11, VAV1, IL7R, CDKN1B, ZCCHC8, CASP3, MNT, RPS6KB1, VTI1A, EPS15, SIX2, ARID2, BCL9L, BCL2L12, NRAS, CRTC3, SEPTIN9, SOS2, MLLT3, HES1, TFRC, MTOR, AKT2, BCL7A, ACVR1, RICTOR, POLG, BCL3, FES, SPEN, NCOR2, P2RY8, LFNG, CDK6, ELL, CNTNAP2, REL, RPL5, FANCC, MAML3, ZBTB16, LRP1B, USP44, PSEN1, WT1, KNSTRN, BAX, SETD1B, HRAS, LCP1, ATIC, PRRX1, PTCH1, DVL1, FANCG, CCND3, SRSF2, NTRK3, NCOR1, JAG2, MGMT, HMGA1, ATP1A1, USP8, LRP6, BCR, KAT2B, ETV4, KIAA1549, CBLB, NFKB2, AFF1, PIK3R1, NACA, TET1, AR, BCL9, A1CF, PATZ1, THRAP3, TLE3, PDK1, FZD2, ZNF521, NRG1, MSH2, ERCC3, TPM4, DGCR8, LMNA, MFAP2, FUS, NTHL1, NAB2, NOTCH4, MITF, SYK, KSR1, LRP5, B2M, LASP1, FAS, PIN1, CASP9, PEA15, ASXL2, ELF4, FKBP9, CANT1, ARHGAP5, NT5C2, NFIB, EGFL7, CHCHD7, LATS1, DKK1, CNOT3, EZR, MLLT11, WNT10A, NOTCH1, DKK4, NUP214, RSPO3, EIF1AX, FLT4, ELK4, MAF, LGR4, COX6C, EXT2, SND1, KDM6A, WNT6, NFE2L2, PPP6C, MYH9, EZH2, YWHAE, SNW1, LCK, GSK3B, TRAF7, GNAQ, PHOX2B, ERBB2, FZD8, NCOA1, LZTR1, FZD6, KAT6A, AFDN, CREBBP, MUC1, LEF1, LIMD1, ATM, RASGRP4, RARA, PPP1CA, TRIM33, STK4, FNTB, BCL10, RNF213, FOXP1, ICMT, LPP, N4BP2, MAPK3, CTBP2, RASGRF2, GATA3, SMARCE1, SPOP, APOBEC3B, ROBO2, CDH1, ITK, RASA3, MAFB, PRF1, IRS4, STAG2, EP300, CTCF, DNER, NF2, JAK1, PRDM2, RUNX1T1, NBN, SKP1, TPM3, LMO2, MXI1, DNAJB1, TBX3, EPHA3, FAT4, SCRIB, ERC1, DLL3, ARAF, RAPGEF2, WNT11, SMO, BCL2, NPM1, KDSR, PSEN2, EBF1, DCTN1, KDR, RAC1, FEN1, KNL1, ZMYM3, BCOR, MYD88, RGS7, MLST8, TEAD2, SIRPA, FH, ZFHX3, CCNC, STK11, WDCP, DTX4, EXT1, SET, SFRP5, LHFPL6, KMT2D, CD274, DCHS2, TLE1, FZD5, ABL2, SHTN1, FAM135B, LGR5, EWSR1, CRB3, HSP90AB1, SUZ12, RBPJ, ERF, STAT3, HMCN1, TNFRSF17, TEAD4, STAG1, MEN1, CREB3L2, PER1, FIP1L1, KTN1, BAZ1A, GAS7, RAD51B, CHD2, ABI1, RASAL1, MYCL, NCOA2, AXIN2, FAT2, CDH11, RASA2, ZNF331, ATRX, PML, TEAD3, CD79B, NOTCH2, SH2B3, PAFAH1B2, MFAP5, CEP43, FGFR4, CLTCL1, MAP2K1, NCOA4, RHOH, CDKN2C, TLE4, SDHB, CREB3L1, BRCA1, PBX1, TNFAIP3, FLT3, SRGAP3, WNK2, TEC, GRIN2A, ACSL3, MAP2K2, TP63, TFG, PDE4DIP, SETBP1, SETD2, JAK2, KRAS, PWWP2A, ARHGAP35, FUBP1, TPR, PLAG1, RFNG, SHOC2, ERCC2, FGFR2, TCL1A, STAT5B, PLXNB1, FANCA, DKK3, IRF4, MLXIP, PTEN, LSM14A, IDH2, RHOA, CHIC2, MAP2K4, MXD4, TLE2, NPRL2, SDC4, ERG, GLI1, SOX2, ALDH2, CD209, PRKCB, PDCD1LG2, XPO1, MACC1, ASPSCR1, MAML2, FSTL3, FANCD2, HNRNPA2B1, CUX1, SPRED2, PRCC, MLLT10, CCR7, BRIP1, PDGFB, EGFR, MUC4, LLGL1, EIF4EBP1, SF3B1, NR4A3, CRNKL1, MDM2, TFE3, PRKACA, TAOK1, SOS1, HERPUD1, POLQ, IGF1R, KMT2C, ATP2B3, FZD1, CBFB, CHD8, MXD1, TAOK2, HDAC1, STIL, SFRP4, TCEA1, DCC, DROSHA, NIN, RPS6, ACSL6, POT1, CUL3, KEAP1, FHL1, E2F3, MSI2, WIF1, RAD21, BIRC6, KDM5C, HOOK3, CDK12, POU2AF1, KCNJ5, RUNX1, KMT2A, COL3A1, CHEK2, TBL1XR1, NONO, TEAD1, SSX1, DEK, NKX2-1, ARHGAP26, WWTR1, PTPN14, BMPR1A, DNM2, RPTOR, RPN1, PHF6, CTNND1, EIF3E, PTPRD, ELN, BRD4, TCF12, CSF3R, TSC1, S100A7, CDKN1A, APH1A, WNT4, KAT6B, FZD3, FLNA, AKT3, CNTN6, MGA, CPEB3, E2F1, RBM15, MECOM, MNX1, SHC3, AKT1, NF1, THBS2, BAP1, CDH17, ARID1A, EPAS1, DLL1, CCND1, MUTYH, BUB1B, SHC2, MYC, NUMA1, FBLN2, AJUBA, CSNK1D, PTPN11, BCORL1, AFF4, RASGRP3, NUMBL, PRPF40B, DLK1, SMARCD1, PALB2, MLH1, WRN, DNMT3A, APC, PRDM1, TCF7, FGFR1, FLI1, GOPC, SPECC1, TP53, SHC4, ERCC5, CDC73, SEPTIN6, CSF1R, PIK3CA, AXIN1, RASAL2, DDR2, EPHA7, PTPRB, DDX10, MDM4, FAT3, SKI, PREX2, RCE1, PTPN6, CIC, ECT2L, CTNND2, BCL6, RFWD3, SDHD, CUL1, ARNT, CEP89, RPL22, SRC, INSR, CBL, LEPROTL1, ACVR2A, ESR1, MLF1, SAP30, FOXO3, SS18L1, ROS1, SMAD2, ETNK1, YAP1, NUMB, FOXA1, WNT2, CBFA2T3, UBR5, WNT9B, RAD17, MB21D2, MUC16, CIITA, BMP5, EML4, SDHC, WWC1, CEBPA, SRSF3, CNBP, AMER1, SMARCB1, MRAS, TET2, WNT9A, KIF5B, TGFBR1, KLF4, PSIP1, FHIT, SDHA, CD79A, DICER1, AKAP9, HDAC2, INPP4B, JAK3, RABEP1, IKZF1, ZEB1, ADAM17, ACVR1B, PMS2, IKBKB, WTIP, HSP90AA1, TFPT, NFKBIE, TCF3, SMC1A, XPA, IDH1, SAV1, TRIM24, FGFR3, OLIG2, MED12, SOST, MLX, PEBP1, NPRL3, IL6ST, RBX1, SFRP2, HIPK2, SLC45A3, MLLT6, CDKN2B, POLD1, ADAM10, RIT1, JAG1, CIRSR, ERCC4, BCL11A, RB1, DDB2, PMS1, PCBP1, RPS6KA3, PIK3CB, FCGR2B, SH3GL1, SALL4, RASA1, BCL11B, RASGRP2, USP6, TNC, LLGL2, FNTA, ASXL1, BIRC3, WNT7A, GPC3, RASGRP1, TRRAP, ZMYM2, SFRP1, MAP3K1, PAX7, BARD1, RPL10, VHL, PPARG, PPFIBP1, DEPDC5, PSENEN, ATF1, PORCN, NUP98, PTPRC, POLE, SMARCA4, PPP2R1A, PTPRK, ERRFI1, PBRM1, SLC34A2, MAPKAP1, FNBP1, GOLGA5, CARD11, AKT1S1, CD28, ERBB3, HLA-A, PDGFRB, HIP1, STRN, NSD3, CRTC1, STAT6, MAML1, DVL3, CDK2, WAS, PTK6, TAF15, QKI, DTX2, NOTCH3, SETDB1, HNF1A, CCNE1, PLCG1, KSR2, MALT1, GMPS, TRIM27, WNT5B

Column: EMS133264-supplement-Source_Data_to_Fig_1.xlsx-Fig_1g-mRNA_to_Protein_correlation
Genes (712): RASA3, AXIN2, RASGRP4, AKT1, PTPN14, CBLC, MXI1, TEC, HDAC2, JAG1, PHF6, TLE1, TEAD3, PRDM1, IKBKB, SH2B3, CBLB, TCEA1, COX6C, PTPN6, MAX, LGR5, PAX7, ASPSCR1, DDX6, BCL3, BCORL1, CHD8, KIF5B, ARHGEF10L, ATP2B3, NUMBL, PPP1CA, RASA1, STK3, MAP2K2, CIC, SEPTIN9, TBL1XR1, NUMB, ZNF384, TMPRSS2, RIT1, ETV4, KCNJ5, MGA, AR, AXIN1, PRKAR1A, ARID1B, RECQL4, PDGFRB, PHOX2B, DAB2IP, CNTN6, APH1A, CDKN2A, MACC1, PICALM, CDK4, CD79A, HMGA2, RASGRP2, WRN, XPC, LFNG, PBX1, ACVR1B, RAP1GDS1, IGF2BP2, SOS1, PRDM2, MUC16, NTHL1, TFG, PTPRD, ACVR2A, GRIN2A, PATZ1, RPN1, PEBP1, NFKB2, AFF1, TSC1, WT1, TEAD4, SFPQ, MTOR, KAT2B, FAS, CRB1, SMAD4, BRAF, YWHAE, SETD1B, PCM1, KLF6, TPR, NIN, ATRX, PPFIBP1, CREB3L2, ECT2L, FCGR2B, CSF3R, BIRC3, MLF1, EZR, MYH11, LATS2, ITGAV, NUMA1, PPP6C, MFAP5, RAD21, CASP3, TFPT, NRAS, FOXO3, FKBP9, ETV5, RUNX1, PCBP1, FAT1, FBXO11, GNAS, IRF4, PIK3CB, SKI, EED, SPOP, DCHS1, ESR1, ARHGEF10, ASXL2, MB21D2, FZD5, NBEA, POLQ, SKP1, SEPTIN6, RAPGEF2, SDHD, STK4, PIN1, BCL11A, TEAD2, RAC1, EXT1, MEN1, KDR, MFAP2, LCK, DDX5, IRS4, ALDH2, WWC1, ABL2, DNAJB1, SFRP1, CUL1, ERCC2, CHD2, ITCH, RASAL3, LIFR, RHOH, CARD11, CRTC3, SYK, RICTOR, FLI1, MUC1, MDM2, FZD3, EGFR, MLX, MLLT3, PRKACA, IDH1, MSH2, TCL1A, PTPRC, HNF1A, EPHA3, NRG1, BMPR1A, DVL3, SUZ12, XPA, EPAS1, CTBP1, EML4, SPEN, TRRAP, PAFAH1B2, RANBP2, MLH1, RSPO3, TRIM27, RAPGEF1, ADAM10, ITK, CREBBP, PLAG1, CSNK1D, MSH6, ACSL3, BCL6, MLST8, MAPKAP1, FOXO1, FLNA, GOLGA5, BAZ1A, SOX2, JUN, FZD7, POT1, TNFRSF17, RBM15, CIRSR, CDK2, MYH9, MYCN, COL3A1, STAT3, MAP3K1, FSTL3, PTPRK, PLXNB1, WTIP, RPS6KB1, PTPN13, CLP1, FBLN2, SET, MYC, SMC1A, DLL3, SPECC1, WNT2, CNBP, CBL, DDX10, SPRED1, FANCA, SS18, GPC3, LLGL2, KDM5C, PABPC1, UBR5, LARP4B, SDHB, SETD2, SOX21, CTNNB1, DEPDC5, FUBP1, KLF4, BIRC6, SMARCE1, HMGA1, MYO5A, LRP6, MXD1, DCTN1, QKI, NONO, TAOK1, E2F1, PTPRB, CPEB3, KIT, HIPK2, BCL10, DGCR8, RET, IL6ST, ELF4, CCR7, CDH17, GNA11, HLA-A, SAV1, BTK, FEN1, TLE3, NUP214, POLG, PPP2R1A, EWSR1, CTNND1, TNFRSF14, FBXW7, ARHGEF12, MET, FANCG, PSEN1, TGFBR2, HNRNPA2B1, CRTC1, SND1, NDRG1, CDKN2B, PLCG1, MLLT1, KDM5A, ATF1, STAT6, STAG1, DDR2, DTX3, FANCE, RFWD3, SRGAP3, ARNT, PTPN11, BLM, RASGRP1, ATP1A1, DTX2, DAXX, ZFHX3, ETV6, DKK1, CLIP1, KRAS, CTCF, TRIM24, FNTB, AKT3, FOXP1, ARHGAP5, MITF, BCL2L12, TNFAIP3, PDGFB, TRIM33, RHEB, CCND3, XPO1, STK11, HERPUD1, PMS2, CEP43, ARAF, ASXL1, ROBO2, CANT1, NF1, CASP9, SHOC2, MNX1, RBX1, TET1, NOTCH3, PRRX1, IGF1R, ELN, WNT7B, RASA2, MGMT, BAP1, MAML2, WIF1, NCOA4, DNM2, STIL, FAT4, SBDS, CDK12, VTI1A, PRCC, PEA15, SFRP2, BCLAF1, HSP90AA1, YAP1, B2M, BCL9L, JAG2, TNC, TGFBR1, CD28, RPS6, NPRL2, CD79B, EIF1AX, PDGFRA, RPL22, DROSHA, RFNG, NPM1, TCF7, TCF7L1, CCND1, PBRM1, MED12, MAP2K4, BCR, MLLT11, NF2, IL7R, PIK3R1, PMS1, ZBTB16, GPC5, TFEB, SRSF3, P2RY8, GRB2, EZH2, DKK3, CCNC, PDE4DIP, BRD4, TPM3, TBX3, FHL1, EBF1, JAK1, ZRSR2, LCP1, FOXA1, EIF3E, NCOR2, NTRK2, SMO, CBFA2T3, RASGRP3, CDKN1B, IDH2, TAOK2, SMARCB1, MYD88, NT5C2, FZD1, FZD8, TCF12, RPTOR, WNT5A, MLLT10, HIP1, JAK2, IRS1, WNT10A, FGFR3, STAG2, PTEN, ERBB3, CHCHD7, USP44, ERCC4, CHIC2, PPARG, ARID2, HDAC1, HOOK3, APC, TRAF7, ARHGAP26, SETDB1, RARA, LRP5, MN1, ZMYM2, BCL11B, MAP3K13, STAT5B, CALR, EGFL7, SETBP1, INPP4B, USP8, TCF7L2, MLLT6, RAF1, CCNE1, GMPS, SIX1, TOP1, RUNX1T1, ABL1, PALB2, SCRIB, DVL2, CCND2, SFRP4, CDKN2C, FIP1L1, BCL9, FNBP1, CLTC, ERBB2, CDH1, PER1, NOTCH1, ARID1A, AFF4, ERCC5, NCOA1, FGFR4, CCDC6, CDH11, ACVR1, GATA3, SMARCA4, WNT4, LMNA, LASP1, ERRFI1, GOPC, SDHC, PPM1D, SHC1, CASP8, STRN, NSD1, AKAP9, FANCC, PORCN, SF3B1, EPS15, LPP, SLC45A3, RCE1, MSI2, LLGL1, MRAS, ERF, HRAS, LRIG3, NCSTN, DDB2, BARD1, CARS1, MNT, CD74, KDSR, MAFB, GNAQ, DEPTOR, SDC4, TRIP11, RB1, BCOR, WNT9B, PIK3CA, FLCN, RPL10, EIF4EBP1, SNW1, PRKCB, N4BP2, RHOA, PDK1, GAS7, MUTYH, ZNF521, DLL4, THBS2, SDHA, SGK1, FAT3, DEK, TMEM127, APH1B, PRF1, TLE4, ETNK1, HES1, ADAM17, FZD2, PRPF40B, GPHN, MYB, INSR, NACA, CRB3, FH, POU2AF1, MECOM, SMARCD1, BRCA1, TFE3, CTBP2, DLL1, BRD3, CSF1R, CDK6, REL, FNTA, ERCC3, ZMYM3, SLC34A2, BAX, DKK2, RBPJ, RPL5, LGR4, CHD4, PSENEN, AKT1S1, KDM6A, RASAL2, SRSF2, RPS6KA3, RABEP1, WAS, ARRDC1, NCOR1, SMAD3, FANCD2, SH3GL1, LEPROTL1, DICER1, ZNF331, NUP98, SRC, KTN1, ZCCHC8, POLE, ICMT, PSEN2, MUC4, POLD1, CHST11, PWWP2A, NFE2L2, BMP5, HIF1A, SAP30, MSN, MXD3, MAF, SHC2, RASAL1, THRAP3, DVL1, HSP90AB1, PML, SPRED2, NFIB, MAPK3, RNF213, SIX2, NOTCH2, NKX2-1, TLE2, CEBPA, CREB3L1, LZTR1, VHL, CLTCL1, FUS, SHC3, CNOT3, CHEK2, NCKIPSD, MAP2K1, CXCR4, TFRC, BTG1, CRNKL1, TAOK3, MXD4, MAML1, SOS2, CUX1, PSIP1, WWTR1, ABI1, HMCN1, WNT8A, NAB2, ATIC, EP300, SIRPA, LEF1, SUFU, FES, E2F3, RBM10, EIF4A2, LMO2, KEAP1, SS18L1, CBFB, VAV1, DNMT3A, ELF3, WNT5B, OMD, LSM14A, RAD17, TAF15, CREB1, IRS2, TSC2, ELK4, GSK3B, SALL4, BCL7A, MAPK1, KIAA1549, BCL2, COL1A1, DDX3X, TP63, EXT2

Column: EMS133264-supplement-Source_Data_to_Fig_1.xlsx-Fig_1h-Cancer_driver_related_proteins_CDRP_regulation_level; EMS133264-supplement-Source_Data_to_Extended_Data_Fig_3.xlsx-Ex_Data_Fig3_e-Promoter_methylation_-_mRNA_-_protein_correlations_-_CDRPs
Genes (562): MECOM, YWHAE, ELN, STAT3, RB1, EBF1, CBL, ERCC3, EML4, PRPF40B, CRB3, PEBP1, SND1, UBR5, SOX21, BAX, NOTCH3, NAB2, CREBBP, SFRP4, MYH9, PATZ1, PMS2, BCL9, CEBPA, FLI1, NDRG1, TBX3, RAD21, LCK, ITK, EIF3E, CASP8, PWWP2A, NUMA1, MUC1, MSH6, FUBP1, SNW1, DEK, IRS2, STIL, FIP1L1, RASA1, TCEA1, IKBKB, ARID1A, DKK3, TPM3, ACVR1, PIK3CA, PRRX1, HNF1A, SMARCD1, TRAF7, CDK2, INPP4B, LATS2, SPRED2, ARID2, BCR, PABPC1, NSD1, BAP1, SH3GL1, PRKACA, SPRED1, BCL11B, SGK1, CIC, ABL2, CCNE1, APC, PPM1D, CCND2, CHCHD7, ZNF521, RASA2, CDK12, SOX2, ASPSCR1, NOTCH1, WWC1, FES, EPAS1, PICALM, SKI, PTPN11, CLTC, TEAD3, SETDB1, ICMT, SRGAP3, SPOP, CREB3L2, TRIM33, CTBP1, BRD3, CHST11, GPHN, TBL1XR1, ARHGAP26, CUX1, GNA11, CCDC6, LLGL2, CTNND1, SMARCB1, SFRP1, DEPDC5, RASGRP3, HERPUD1, POT1, SMARCE1, DDR2, DDX10, BRD4, SETD2, AKT1, WNT5A, DDX5, CDKN2C, FZD7, CDKN2A, FZD2, PDGFRA, PSEN2, SMAD3, NT5C2, DEPTOR, TSC1, LSM14A, RIT1, THRAP3, MSI2, FNTB, BCL10, VTI1A, QKI, IDH1, MUC4, TAF15, ELK4, CBFA2T3, MEN1, CNBP, IDH2, CTBP2, SIRPA, EIF4A2, CLTCL1, SHOC2, KRAS, CSF1R, ATP1A1, B2M, CDKN1B, MAP2K1, GNAS, EPS15, ERRFI1, KLF4, PDGFB, MUC16, LRP6, TNFRSF17, LEF1, CTNNB1, MAP2K4, BCL9L, COL1A1, KIF5B, USP8, NUP214, STK3, NPRL2, AKT1S1, DLL4, ITGAV, PIN1, DDX6, ACSL3, EGFL7, CD79A, SDHC, PBX1, SAV1, TPR, CANT1, LZTR1, RET, PDE4DIP, TRIP11, MYO5A, PPP1CA, SMAD4, MAX, EIF4EBP1, MYC, ZMYM2, AKT3, KDSR, SUZ12, PBRM1, VHL, ERCC5, DICER1, JAG1, GOPC, FANCG, CDK4, SMARCA4, MXD3, PIK3R1, NUP98, MGA, BTG1, FOXP1, MNT, HMGA2, MYD88, CD79B, ABI1, TFG, MACC1, SDHA, CD28, HNRNPA2B1, ERF, RASAL1, DTX3, SETD1B, BCL3, TAOK3, PDK1, FOXA1, DDB2, FNBP1, CRTC3, TRRAP, POLG, KDM5A, FKBP9, EWSR1, CLIP1, SYK, XPO1, PPP6C, RASGRP2, LASP1, JUN, KIAA1549, WNT4, PSENEN, NIN, TLE3, HIP1, ARRDC1, TGFBR1, HDAC1, STAG1, LLGL1, RAPGEF2, FNTA, RFWD3, DLL3, CCNC, ETNK1, MSH2, RBM15, RPTOR, PRKAR1A, SHC1, CRTC1, MLST8, NF1, ERCC4, RBX1, ELF3, IRS1, CHD8, HOOK3, GRB2, STK4, HSP90AA1, DNM2, HMCN1, CDH11, IGF1R, KDR, EXT1, DVL1, CBFB, DGCR8, WNT2, BCLAF1, ERBB2, FGFR3, SFPQ, INSR, FANCE, EP300, BRCA1, ARHGEF10, PTEN, WIF1, REL, PEA15, TMEM127, MUTYH, TGFBR2, IRF4, ERCC2, NUMB, MLLT1, PPP2R1A, MAP3K1, VAV1, KIT, CNOT3, PPFIBP1, TSC2, NUMBL, RASAL3, RBPJ, FLCN, FEN1, NBEA, PALB2, LGR4, NF2, WNT7B, DVL2, FGFR4, ARNT, EPHA3, ATIC, RPN1, RAPGEF1, CHD4, NCKIPSD, HSP90AB1, SUFU, THBS2, PDGFRB, PTPN13, FOXO3, DLL1, TEC, APH1A, E2F1, BCL2L12, CARS1, STAT5B, RASGRP1, BMPR1A, SDHB, JAK1, RARA, TAOK1, MLF1, DVL3, BCL7A, ITCH, RASAL2, LPP, ALDH2, CEP43, FBXO11, PTPN6, CREB1, CIRSR, CRNKL1, KTN1, TOP1, BIRC6, AFF4, SFRP2, SLC34A2, NPM1, RPS6, CBLC, N4BP2, SRSF3, TFEB, FAT4, ARID1B, IL6ST, RCE1, CDH1, PLXNB1, RECQL4, ARHGEF12, MDM2, SEPTIN9, MRAS, MAML2, GOLGA5, ATF1, GNAQ, RAD17, DAB2IP, ZNF384, SKP1, GSK3B, HMGA1, E2F3, DROSHA, AFF1, RANBP2, ABL1, WRN, PRDM1, NKX2-1, LMNA, NCOA4, BRAF, NCOR1, PCM1, PML, MGMT, PRF1, RICTOR, BARD1, CDK6, LEPROTL1, FOXO1, TCF7L2, ARHGEF10L, MTOR, CASP9, RHEB, RAF1, BCL6, BIRC3, RPL5, SPECC1, LCP1, PLCG1, PTPRK, MYH11, PTPRC, MLX, HDAC2, TRIM24, PSIP1, PSEN1, PMS1, MAF, HIF1A, SRSF2, DCHS1, JAG2, CARD11, DCTN1, HRAS, CASP3, BLM, CD74, EGFR, EZH2, ADAM17, SCRIB, COX6C, TCL1A, TEAD4, CDH17, EZR, FH, CUL1, ERBB3, MAPK3, CHIC2, SPEN, RNF213, MAPK1, CHEK2, PER1, MXD4, ARHGAP5, SDC4, MLLT10, MB21D2, MAML1, MFAP2, TCF12, ZCCHC8, FZD8, CPEB3, JAK2, RASA3, RPS6KB1, ETV6, ASXL1, STK11, TP63, NTRK2, STRN, NFE2L2, POLE, PRDM2, PTPN14, AKAP9, TFPT, SAP30, SIX1, COL3A1, BCL2, GMPS, NTHL1, XPA, TNC, ASXL2, RPL22, CBLB, CSNK1D, PRKCB, BAZ1A, LRIG3, MAP2K2, NCOR2, DNMT3A, CLP1, FUS, YAP1, CCND1, NCSTN, NOTCH2, MLLT6, SF3B1, TCF7, RABEP1, BCL11A, MLH1, ACVR1B, CXCR4, NACA, XPC, ZFHX3, DNAJB1, POLD1, TFRC, PRCC, LARP4B, MITF, CCND3, PCBP1, RAC1, RHOA, LFNG, SOS2, FSTL3, TAOK2, TLE2, NFKB2, EED, CALR, CTCF, WTIP, MLLT3, AXIN1, FAT1

Column: EMS133264-supplement-Source_Data_to_Extended_Data_Fig_2.xlsx-Ex_Data_Fig2_h-Subtype_mutation_enrichment_analysis
Genes (25): BLM, RBM10, CDKN2A, ZFHX3, NOTCH2, KEAP1, ATM, RB1, KMT2D, FAT1, KMT2C, NF1, STK11, EGFR, ARID1A, PTEN, BRAF, POLD1, PIK3CA, ARID2, KRAS, SMARCA4, TP53, ASXL1, NFE2L2

Column: EMS133264-supplement-Source_Data_to_Fig_7.xlsx-Fig_7_c-Frequency_of_SVM-RFE_feature_selection
Genes (484): GLS, FBP2, SCN4B, RACGAP1, ADH1B, HLA-DMA, EFNA1, STMN1, NARF, SYT7, FIRRM, FOXP3, DDX60, ITGA8, ANXA8L1, PIK3AP1, ST6GALNAC2, LAX1, PRIM1, CRACR2B, TSPAN6, ERRFI1, MEOX2, APLP2, GPT2, IRF4, DNAJC12, ZCCHC3, BCL11A, IQGAP3, SKA3, CAB39L, SIGIRR, AGR2, FURIN, LYAR, FMO5, NAMPT, PDE4D, HSD11B1, TYROBP, SKAP1, KIF23, FAT2, CYTIP, OCLN, HSPA4L, HSPA12A, FHL1, CIP2A, GBP6, KRT3, FAAH, SFTPB, KRT17, HEPH, ARHGEF38, RHOU, SDC4, RAPGEF5, MTF2, SLC2A1, LPIN2, IDO1, ZNF219, SOX2, CXCL16, HDGFL3, TMOD1, GBP1, GZMA, EZH2, ADGRG1, PSIP1, SGCD, CCNB1, MAOA, ATP11A, CWC22, HGD, DPY19L1, BDH2, TENT5C, ECT2, DAAM2, DDR1, PPP1R9A, DDAH1, FASN, MTCL1, SERPINB13, ABCC3, CRYBG1, MIMS2, RAB3IP, UNC13B, CYBA, KDM7A, SLCO2B1, BHLHA15, CRMP1, JAG1, TACC3, C16orf89, CTSS, PROX1, TP73, KIF11, KIF4A, CHAF1B, CRELD1, SGMS2, TC2N, AGR3, ASL, PLPP2, ACOX2, HELLS, CTSO, PPP1R16B, SACK1F, STAT1, CKAP2L, LIPH, C1orf116, ERCC6L, CLDN4, ARHGEF19, CELSR2, MLPH, MARCHF1, CLCA2, ASAH1, SACK1B, KRT14, KIAA0408, ELF3, GKAP1, GIMAP6, TNFRSF10A, DSC2, BAIAP2L1, JAM3, NEGR1, PIAS2, PGAP1, STARD10, GZMB, ALOX5, CENPU, EDARADD, TACSTD2, NFIA, CD109, MPP7, RNF168, TUBB2B, ATAT1, ASF1B, FSD1L, FLVCR1, HMMR, TIMELESS, KRT75, SCD5, SORBS1, MET, GIMAP7, CENPV, GINS1, KRT6C, SLC1A4, TPX2, ACYP1, AKAP12, SMPDL3B, CRIM1, IL18, COL17A1, PBK, GSTM5, BKGD, GNAZ, PYGM, BCL7A, PLA2G4A, AIF1, MANSC1, LIME1, ALCAM, SAMD8, LTC4S, GPR183, SLAMF7, CASZ1, JADE1, HNF1B, RLF, ABLIM2, SLC1A3, KCNK5, MAP7, TMEM132A, MILR1, MZB1, FCER1G, CDK1, ACAD8, SERPINB5, RERG, PTPN13, TXNDC16, CDC20, CDCA2, HPGDS, GRTP1, FMO1, ARFGEF3, SMIM22, BTLA, EYA2, WARS1, ERO1B, TNS4, SLC34A2, MFAP4, KIF14, MYH11, NECTIN1, KMT5C, CENPF, SEMA4A, PPL, MAGI3, BUB1B, IRF6, EHD2, CTR9, GTSE1, CNN1, ECHDC2, TP63, TPM1, FCGR3A, TAP1, RFX3, VAMP5, CKAP2, CYB5A, GPR39, CD38, GCH1, ATP1B1, CYP27A1, SLC7A2, NKX2-1, LEO1, ACSL5, PITPNM3, RGCC, FMN1, CSTA, PTPRZ1, CYTH3, COL14A1, EVPL, THEM6, SMARCC1, SPR, CLDN3, NUP210, LDHD, CLIC6, MARK1, KRT6B, MMP28, COMT, DTL, KIF15, ASPH, DCLK2, RAP1GAP, KIF1A, PPP1R14C, CDC7, CDCA8, TBPL1, GBP4, FERMT1, KRT16, FAM111B, FGF2, ADGRF5, MEGF6, ELAPOR1, ANLN, MS4A6A, UHRF1, ARHGEF28, PID1, PLCH1, SPATS2L, TJP3, UPP1, VSNL1, TMC4, IGF2BP2, BIRC5, CLSPN, MELK, SPAG5, EPHA2, CKB, LAMC2, MEX3A, TCEANC2, TAX1BP1, SLC43A3, GPRC5C, APOL3, PCDHB2, ADA, FYB1, FCHO1, RARG, IVL, IL1RN, ANK3, SPON1, ZNF428, CDC45, IGF1R, OAT, SLC11A2, LILRB4, PCDH7, CAMK4, MCM2, MAMDC2, NCOR2, RAB27B, ABCC1, DCBLD2, RRAD, HSPB6, FBP1, STK17A, SIX1, CENPI, SELENBP1, SH2D4A, POLA1, SAMD9, KRT8, DSP, GAREM1, CD247, TRIM29, SFN, TLR3, RTN1, BANK1, CHRDL1, AURKA, CD79A, WDR76, NASP, EGFR, TMEM119, TESC, SH2D1A, CD5, MCM7, CD2, KRT6A, PEDS1, CALML3, LAD1, ARVCF, STMN2, GBP5, TNFSF10, DSG3, CDS1, CD19, ITGB8, PAF1, TMEM45B, NCAPG, CLSTN1, MYO5C, APCS, PIR, SORT1, GGH, KIT, TTK, KRT15, KIF5C, TBC1D30, GIMAP4, STS, PHLDA2, ATP11B, MKI67, AREG, SYTL2, FAS, FBLN5, EVL, PKP1, CDH3, HMGB3, CRYM, SKA1, CD274, SLC22A23, AURKB, RBKS, CAPNS2, CD27, PTPRO, CEP55, VANGL2, TOP2A, CALHM6, DSG2, AFAP1L2, DDX21, AGA, SCN7A, LAMB3, LYPD3, SHCBP1, KMO, E2F6, KIFC1, ALDH1L2, FAM221A, GCHFR, EPN3, VWA5A, MGLL, COL7A1, ITGA2, SAMD9L, AK1, FST, CHEK1, DMD, UCK2, OSMR, ABI3BP, KRT5, WNT5A, SNX25, KCTD15, SEC11C, SLC20A2, GPD1L, CYP2S1, STEAP2, CLDN1, IL3RA, WNK2, JARID2, BMP3, KIF22, SEPTIN1, EPB41L5, GPAT3, DSC3, PRSS8, DHRS9, GULP1, FAM174B, NAPSA, CBFA2T2, EPCAM, S100A2, SC5D, GJA1, FADS1, GBP2

Column: EMS133264-supplement-Source_Data_to_Fig_7.xlsx-Fig_7_d-GEO_NSCLC_Transcriptomics_n_925
Genes (14): CPS1, KRT6A, CDH2, FGL1, NAPSA, CD4, CD19, MS4A1, MKI67, CD3D, KRT5, MCM5, CD8A, CD274

Column: EMS133264-supplement-Source_Data_to_Extended_Data_Fig_9.xlsx-Ex_Data_Fig9_a-SVM_classification_TCGA_LUAD
Genes (14): CD3D, TP53, KRAS, BRAF, CD4, EGFR, CD274, MS4A1, CD8A, CD19, STK11, KEAP1, CPS1, FGL1

Column: EMS133264-supplement-Source_Data_to_Extended_Data_Fig_9.xlsx-Ex_Data_Fig9_e-k-TSP_classification_Xu_et_al
Genes (12): KRAS, EGFR, KRT6A, CD8A, TP53, CDH2, MKI67, KRT5, MET, CD4, MS4A1, NAPSA
